Gene lists read by software from the paper's tables and supplementary files (Rummagene). Names were converted to human gene symbols, whatever the organism studied; row order is not kept.

Genes (78): KCNK13, IFITM1, EYS, SNAI2, PIK3CB, ALG12, ATXN7, UNCX, NCKAP1, VLDLR, MARCKS, POU4F1, ATP6V1C1, CASP12, TSHR, MMP24, PLXNA3, SMPD1, STX3, DIPK2A, HRH1, SPAG6, GPR75, PLA2G4A, PTGES, TRPV1, CNTN4, PTPN9, GRM6, GRIN3B, DOC2A, GRINA, PPP1R9A, ADAM12, LAMC1, MYF5, HNF1A, MSI1, KDM2B, MINK1, XIAP, TACR1, ESR2, PSIP1, TFAP2D, TGFB2, GRID2, GBX2, SRC, NELL1, SRD5A3, BLOC1S3, G6PD, CCR2, GOPC, TRIM71, NEFL, RIMS1, NCMAP, MAN2B1, PDHB, KCNA6, TUBA4A, GNA13, GORASP2, RHOBTB3, TSKU, NEK1, ARHGEF15, CDH23, NRP1, AKT3, PROM1, CORO1A, SPG21, ECE1, TCTN2, PPP3R1
Column: NIHMS1537448-supplement-SI_dataset_2.xlsx-SI_Dataset_S2_MAGMA-neural-gene-Unnamed_145
Caption: of 698 manually curated gene sets with a neural theme (subdivided into eight categories) (**Supplementary Dataset 2**)

Genes (79): KCNA7, TENM2, JPH4, OR4N4, PPP3R2, ATOH7, NCOR1, GRM1, NSF, SLC17A8, ELP4, TNF, FRS2, DRAXIN, PNPLA6, MAPT, DKK1, VAX1, KCNIP3, TUB, EDN3, PRDM8, STAM, MAF, PPT1, PIK3CD, TRAPPC4, GPATCH8, PRLHR, GDF7, HECTD1, EHMT1, FAM114A2, SHANK2, MYH9, SCN8A, GRINA, MRPL16, GRHL2, MYO7A, EIF4H, SLC17A7, C10orf90, HSD11B2, SNAP91, KCNAB2, PTPN11, ASTL, MSX1, CNTN2, NPS, SMO, LBR, EPN2, MAP1A, GRM7, NRP2, NPY, GAB1, NEUROD1, CAMK2B, ZEB1, PLAUR, MYCBP2, SOD1, KDM2B, NEK1, CTSA, UBE4B, RAB5A, WFS1, GRIK1, KAT2A, EGLN2, YES1, SYNJ2, KRT15, IFT172, KCNK12
Column: NIHMS1537448-supplement-SI_dataset_2.xlsx-SI_Dataset_S2_MAGMA-neural-gene-Unnamed_146
Caption: of 698 manually curated gene sets with a neural theme (subdivided into eight categories) (**Supplementary Dataset 2**)

Genes (73): STAM2, KDM8, MAS1, GPCPD1, GXYLT2, EGLN3, MAPK8IP3, NFIC, PTPN12, HERC1, GPR37L1, PRKAB1, NRTN, APC2, SATB2, MED13L, MAOA, PHB2, RNF103, TPCN2, SOX5, KCNT1, GRIK2, CRHR1, GRM2, NF1, PLG, PLA2G10, ARPC3, AKR1A1, ARNT2, DBX1, LRFN2, SHH, TFAP2A, FUZ, KIF17, GDI1, TRIM17, SNX9, UPP1, SIX4, KCNAB1, MYCBP2, PRKACA, ARFGEF2, TRPS1, LDLR, FAM120A, C3, GRM8, GABRB3, TRIM32, EDNRB, SOD2, RTN4, WNT1, PHGDH, STAB1, TULP1, HTR1B, PDPK1, NAGLU, SYT10, MSX2, MYH10, AK8, EHMT2, IFITM3, VSX2, CDC14B, DOCK1, LHX8
Column: NIHMS1537448-supplement-SI_dataset_2.xlsx-SI_Dataset_S2_MAGMA-neural-gene-Unnamed_147
Caption: of 698 manually curated gene sets with a neural theme (subdivided into eight categories) (**Supplementary Dataset 2**)

Genes (74): GRIK3, TOP3B, GSK3B, MYO9B, PLA2G2A, SH2D3C, OOSP2, GPR180, NTN1, GFAP, PRNP, ZNF423, SOX2, RHOG, FAM120AOS, MC3R, SCUBE1, RAD17, ZBTB18, PITPNM1, SIK3, CLEC3B, BCAN, DDIT4, INSYN2A, NFIX, TRPV1, NLGN4X, CAD, TUBA1A, KSR1, SOX9, LEP, TMED2, RAB14, CACNG8, PRKACB, DPM1, SRGAP2, HCN3, GAD1, MYH10, MAPK8IP3, CCR2, CANX, PLXNA2, BARHL2, GRPR, TCTN2, PICK1, SLC6A17, ARX, GRIA2, SIX1, SKOR2, MBD1, TYR, HTR2C, ZIC1, CNP, NFIA, EEF1A2, OLIG3, STX4, NDUFS4, CUX2, LATS2, PLXND1, KCNAB2, CLDN9, VEGFA, OTUD7A, WT1, THRA
Column: NIHMS1537448-supplement-SI_dataset_2.xlsx-SI_Dataset_S2_MAGMA-neural-gene-Unnamed_148
Caption: of 698 manually curated gene sets with a neural theme (subdivided into eight categories) (**Supplementary Dataset 2**)

Genes (71): HTR4, NOS1, SYT17, BARHL1, EIF3M, ZDHHC17, LIG4, EVI2A, HDAC2, DDB1, CACNG8, NUAK2, HAO1, NALF1, DICER1, PLA2G2E, USP14, NPC2, NEDD9, NAGLU, GSK3A, USH2A, NTN4, POLB, NFIB, NEUROD6, B4GALT1, WFS1, GALNT3, STXBP3, WNT5A, CBS, PAK1, PLXNB2, SPART, KAT6B, ZIC3, MKRN3, GRIK4, PRKACG, ECPAS, TKT, TBX10, VAX1, MBP, RELN, PER2, MIF, PLCB1, EFNA2, GPR26, AGAP2, PRSS12, CCDC3, SRR, GRHL2, LIAS, ADGRB2, MC4R, DNAI1, BIRC6, PAGR1, KCNAB3, SPG7, GSX2, LARS2, KCTD16, SLC1A1, SOX11, RAD51D, WDR7
Column: NIHMS1537448-supplement-SI_dataset_2.xlsx-SI_Dataset_S2_MAGMA-neural-gene-Unnamed_149
Caption: of 698 manually curated gene sets with a neural theme (subdivided into eight categories) (**Supplementary Dataset 2**)

Genes (73): CIT, MDK, NRG1, HCN1, COX7A2L, NELL1, NFE2L2, NPPC, TBC1D1, FKBP8, POMC, TMED9, B3GALT2, SPTBN2, PRKCA, CCDC73, CACNG7, CNPY2, WNT9A, ME1, ATP6V0A2, HECTD1, FAM177A1, ATXN1L, TKFC, NUMB, CLRN1, MLXIPL, NSD1, MRAS, EFNA3, CLIC4, GSK3B, NOS3, ANXA5, HTR6, KALRN, SUZ12, SLC16A2, PLA2G4A, PSAP, PCSK9, PLCB2, GRAMD2B, HPCA, CERS1, SLC1A3, BCAN, GLRA3, NR2E1, NFIX, TAF1C, GAS1, LRRC7, NFASC, PCNT, GDF6, GH1, SP3, STK36, PAK2, LRP8, GRIK5, AIFM1, CLRN3, LHX5, KCNB1, LIMK1, KIF3A, KDM2B, RAF1, PINK1, TCF7L1
Column: NIHMS1537448-supplement-SI_dataset_2.xlsx-SI_Dataset_S2_MAGMA-neural-gene-Unnamed_150
Caption: of 698 manually curated gene sets with a neural theme (subdivided into eight categories) (**Supplementary Dataset 2**)

Genes (72): NPR2, STK11, NFKB2, IGF2R, DBR1, GLMN, PTPRE, CISD2, DEPDC7, HCN4, NME7, NLGN2, RBL2, NPY, MN1, KCNQ4, NGEF, USP18, LLGL1, EPB41L3, GHR, EFNA5, NRBP2, PAQR3, HS3ST2, NODAL, HCCS, MPV17L, ELOVL4, NEK1, P2RY13, PRKCB, NDNF, VEGFA, CXCR4, NR4A3, GATA3, RPS6KA5, ZIC3, KAT6B, CACNG6, PAK1, POU4F2, CLIC5, NCAM2, TMEM107, PRXL2A, STX12, PURA, PLCB3, GRAMD4, GREM1, ZIC5, TP73, TBC1D4, NIPBL, KCNB2, GNB1, WASF1, SLC6A3, HCRTR1, ATP1B1, PLA2G4C, MECP2, AFTPH, TMEM216, BCL11B, HSPG2, CPEB1, DNAJA1, GRIN1, AP4B1
Column: NIHMS1537448-supplement-SI_dataset_2.xlsx-SI_Dataset_S2_MAGMA-neural-gene-Unnamed_151
Caption: of 698 manually curated gene sets with a neural theme (subdivided into eight categories) (**Supplementary Dataset 2**)

Genes (70): NXPH1, STXBP1, VAX2, CACNA2D2, RAB38, KLF4, PINK1, SUPV3L1, PRKCG, NOTCH3, KCNC1, PLA2G4D, NFIC, FAM3C, KDM2B, PCYT1A, CIT, PAK2, GRIN2A, GRIA1, LPIN1, KALRN, NPY1R, TIPARP, MKI67, DKK1, WNT3A, GHRH, MED1, PRSS56, STAM, CADM1, GBX2, MMP9, HTR1A, SGIP1, NREP, EPM2A, OFD1, PRKACB, LRFN1, CDC42BPB, DNAJC5, TBC1D8B, HCRTR1, HCRTR2, SEMA4C, NPR3, STRAP, LMNB1, CSTF3, SOCS7, FOXD3, PER1, PVALB, CDC42, KCNIP4, RPL3, EFNB1, VIM, IGFBP3, NOS1, ZNF326, TCTN1, MRM1, SLC12A2, MNT, CNBP, RET, CPSF7
Column: NIHMS1537448-supplement-SI_dataset_2.xlsx-SI_Dataset_S2_MAGMA-neural-gene-Unnamed_152
Caption: of 698 manually curated gene sets with a neural theme (subdivided into eight categories) (**Supplementary Dataset 2**)

Genes (70): SETD2, LRRC4C, YBX1, TPX2, EPN3, GRIA4, ANKRD11, PRKCA, NFIX, KL, IL1RAPL1, FZD4, VLDLR, GRIN2B, ATP6V0A4, AKT1S1, PRKX, EFNB2, KAT2A, NPM1, KCNC2, AGTPBP1, NDEL1, PDZK1, MYO5A, NPY, PEX2, FANCB, FAT2, HDAC1, CDON, ZIC5, SLC18A2, PLA2G6, MMUT, HTR1F, LMX1A, MRPL40, TBXA2R, MAP3K7, IL1R1, KIF26A, B4GALT5, HCRTR2, LDLRAP1, REV3L, S1PR2, DAGLA, AP2S1, FOXP4, MGMT, HIPK3, TBCE, PAK3, DPCD, VEGFA, ZFAND5, NPY2R, FZD9, ATP1B1, NETO1, PRKAB1, MINDY2, NOS3, GHRHR, KCNH6, PALLD, EDN3, HNRNPF, TFRC
Column: NIHMS1537448-supplement-SI_dataset_2.xlsx-SI_Dataset_S2_MAGMA-neural-gene-Unnamed_153
Caption: of 698 manually curated gene sets with a neural theme (subdivided into eight categories) (**Supplementary Dataset 2**)

Genes (65): CACNG4, GJA1, GLI3, TGOLN2, NT5E, CHCHD6, SPARCL1, ASIC3, PDHA1, NDST3, PTAFR, KDM2B, FANCL, LMO4, IL6, SS18L1, HTR2C, NCOA6, MAGEE1, GRIN2C, MYRF, THRB, PAK4, WIPI1, ALX1, MYOF, PDE11A, PRKCB, SOX8, KRAS, CAT, MTMR10, TBX1, UNC13C, RFX4, TRIM2, ATP1A2, LTN1, ITM2B, TRIM71, SCHIP1, EPHX1, SNX13, NPR1, KCNK16, KCNC3, OPTN, MAPK10, ATAD1, PHGDH, MYH1, EFNB3, PEX11B, XRCC5, ARSG, PYGO2, HDAC10, NPY1R, SLC18A3, LMX1B, GSK3B, RB1, EIF4H, ROR2, NEDD4
Column: NIHMS1537448-supplement-SI_dataset_2.xlsx-SI_Dataset_S2_MAGMA-neural-gene-Unnamed_154
Caption: of 698 manually curated gene sets with a neural theme (subdivided into eight categories) (**Supplementary Dataset 2**)

Genes (66): NPPC, MYCBP2, CELSR3, NECAB1, CER1, DLGAP3, PI4K2A, PRKCE, RASA4, DDR2, ELF5, USP34, GJB2, KCNC4, ALAS1, MYH10, PIAS3, GM2A, NPY2R, PRLR, TP73, KL, TRPM6, EBF3, LRP2, HVCN1, EGLN2, GUCY1A2, NELL2, PFKL, ZNF423, ARF1, CYFIP1, LHX6, IL18, CEP41, MVP, BHLHE40, UCHL5, TNC, NKX2-8, SRGAP2, SHANK3, GRIN2D, PTGER1, TJP1, HOMER2, TBX2, ZIC2, RFX4, PAK6, NTRK2, SMN1, RAB13, LEF1, INCENP, MANSC1, GOLIM4, GNPAT, FARS2, CASK, RPS6KA3, HDAC11, PRKCG, BRD2, CDON
Column: NIHMS1537448-supplement-SI_dataset_2.xlsx-SI_Dataset_S2_MAGMA-neural-gene-Unnamed_155
Caption: of 698 manually curated gene sets with a neural theme (subdivided into eight categories) (**Supplementary Dataset 2**)

Genes (70): SUCO, EGFR, CACNG8, NRP2, MYH11, UBE2V2, NPR2, IL6ST, WNT3A, MAPK8IP2, BTBD9, WNT4, TUBA1A, GPC3, LRP6, ZNF423, SCGB1D2, LRP8, SVOP, ILF3, TTPA, NOS1, RAB3A, FOXP4, GRIN3A, PRKRA, IGFL2, FGFRL1, AKAP5, TPD52, TBX3, GLRX3, H2AZ2, YWHAZ, PRKCH, PLP1, FEZ1, HDAC2, TNFRSF11B, RPL38, GXYLT1, PAK5, ATP2A2, RORA, ROR2, MYO7A, HOMER1, RAD9B, NR4A2, HDAC4, ATRN, SMS, GNB1, SLC14A1, PTGER3, PIGX, KCND1, BHLHE22, YBX1, DISC1, QKI, SNCA, PRNP, EGLN3, RAB30, EHF, AGTPBP1, KCNK17, EHD3, ADNP
Column: NIHMS1537448-supplement-SI_dataset_2.xlsx-SI_Dataset_S2_MAGMA-neural-gene-Unnamed_156
Caption: of 698 manually curated gene sets with a neural theme (subdivided into eight categories) (**Supplementary Dataset 2**)

Genes (69): HDAC5, CD207, MCM10, CD44, CYCS, NEB, RAVER1, DLL1, ILK, PIGZ, CDK5R1, PAFAH1B1, BSG, INPP4A, PFN1, FGF12, TRIM2, PIP5K1C, H3-3B, SCYL2, PLXNA4, OR52W1, RB1CC1, TPD52L1, GRIN3B, GPR6, RPL27A, SALL2, MARCKS, RAF1, TUBA1A, SLC4A7, PRKCI, EGR2, HMGA2, NOVA2, GABBR2, PTGFR, TANC2, NTRK2, FGFRL1, MYO19, TP63, SLC12A5, BACE1, MESP2, CNTNAP1, TCF7L2, OTX1, DLL4, KCND2, PPP3R1, MAPK8IP3, GK, ATP5PO, MYT1L, KCNH7, RELN, HDAC3, TUB, GLG1, TRIM71, OPA1, CNTN6, NPR3, FXR2, LDHA, CLSTN2, SNCG
Column: NIHMS1537448-supplement-SI_dataset_2.xlsx-SI_Dataset_S2_MAGMA-neural-gene-Unnamed_157
Caption: of 698 manually curated gene sets with a neural theme (subdivided into eight categories) (**Supplementary Dataset 2**)

Genes (67): THBS1, NEUROG1, ITPKA, NPEPPS, GANAB, NBPF10, KCNG4, OTX2, PAX3, TSG101, GRM1, HDAC6, HDAC4, NECAP2, TRPM6, CHRD, TULP1, CELSR1, ATP6V0A4, UNC5C, GLI2, INHBA, GDAP1L1, PTK2B, LTN1, HYDIN, GRIP1, TPST1, OPHN1, SHB, GPR37, NPC1, ZEB1, KIF18A, AGTPBP1, KCND3, TSPAN7, FOXP2, SOD1, SYNGR3, LRRC4, NR1I2, BHLHE22, ROR1, ATXN1, EGR3, BRSK1, PRKCZ, STXBP5, ART5, GNA11, YBX1, NRN1, PSAP, ARL13B, TCERG1L, NR4A3, MAPK8IP2, RASGRF1, AGAP2, PFN2, FGGY, GTF2IRD1, HCN2, MKS1, ENO3, MAN2B1
Column: NIHMS1537448-supplement-SI_dataset_2.xlsx-SI_Dataset_S2_MAGMA-neural-gene-Unnamed_158
Caption: of 698 manually curated gene sets with a neural theme (subdivided into eight categories) (**Supplementary Dataset 2**)

Genes (68): GLI3, TAMALIN, HDAC5, MANBA, BCOR, MKS1, BNC2, LIN7B, SOCS7, PAX5, ROR2, GABBR2, KCNF1, RPGRIP1L, BHLHE40, IRS4, PRKD1, ATXN7, PSEN1, PCSK9, SOX2, PER2, SLC17A5, BNIP3, PIP5K1C, FGF18, LRRK2, PACSIN1, UBB, RASIP1, PCSK6, AREL1, HDX, RYR1, SP8, CROCC, RIN1, INS, ELAVL4, RYBP, HDAC7, NFIC, PKM, NBPF11, NPPC, TXNDC5, ITPR1, RTN1, UCHL5, NCOA1, FAU, ART1, SLC17A7, MIB2, STAM, GRM2, CACNA2D4, TCOF1, ERC2, OPRD1, RAB9B, MARK4, TUBB4B, SHH, RASGRF2, GRIA2, NR4A2, PLXNB2
Column: NIHMS1537448-supplement-SI_dataset_2.xlsx-SI_Dataset_S2_MAGMA-neural-gene-Unnamed_159
Caption: of 698 manually curated gene sets with a neural theme (subdivided into eight categories) (**Supplementary Dataset 2**)

Genes (67): HEG1, CACNA1G, ATP5F1B, IPMK, PRKD3, ATP6AP2, HDAC8, SOX10, OPA1, OTP, RYR2, HDAC6, EMX2, GPR161, PITPNA, CTNNBIP1, GIT1, NFKB2, SOX21, PAX1, PDE4B, SLC17A6, CPEB1, TDG, PRSS12, SMAD2, GTF2IRD1, MBTD1, ATP6V1A, OPRL1, FEV, GRM3, JAKMIP3, C1QB, CHRNA10, PTGS2, GRIN2B, TTC8, NBEA, CDON, ITGB4, NRCAM, PICK1, UBA52, CATSPER1, UCHL1, KCNG1, DDR2, MAOA, BMPER, NRBP2, STIL, NBPF11, ALKBH1, KCNA1, TLR7, MYO18A, SPRED1, CAPN1, RIMS1, FOXB1, FZD4, B4GALT2, GNA11, FIG4, FEZ1, ULK4
Column: NIHMS1537448-supplement-SI_dataset_2.xlsx-SI_Dataset_S2_MAGMA-neural-gene-Unnamed_160
Caption: of 698 manually curated gene sets with a neural theme (subdivided into eight categories) (**Supplementary Dataset 2**)

Genes (69): CCDC40, OPRM1, BSN, CRB2, NDE1, SLC12A6, PLCG1, MAP1B, KCNG2, LEF1, DPYSL3, GNAQ, HERC3, CATSPER2, POLR3C, JAK1, TNFRSF11B, BCAR3, GOPC, NHLH2, HDAC9, HDAC7, UBB, ULK2, FNDC3B, PDE4D, TBX20, ARHGAP21, RAB14, PCNX3, GRM4, PURA, RYR3, MAOA, LRFN3, CCT6A, OPHN1, TGFB1, UCHL3, RPS6KA1, PAX6, EN1, PTAFR, NCBP2, CERS2, CAPZB, SGPL1, TSPEAR, KCNA2, NUP98, SCN8A, NAPA, DPYSL4, SIX1, TMEM176B, EIF2AK4, MKS1, ANXA1, GRIK2, SPP1, SCRIB, NRGN, SUZ12, ARHGAP35, TBC1D32, RILPL1, ABI2, DAB2IP, DDO
Column: NIHMS1537448-supplement-SI_dataset_2.xlsx-SI_Dataset_S2_MAGMA-neural-gene-Unnamed_161
Caption: of 698 manually curated gene sets with a neural theme (subdivided into eight categories) (**Supplementary Dataset 2**)

Genes (66): KCNG3, STAG1, EPHA4, RAG1, USH1C, OTC, PLXNA1, FOXN2, HIC1, UCHL5, FEZF2, NAPB, NR2F1, SP8, MNS1, SYNDIG1, FREM2, MAP2, NTRK2, OTX1, CEP120, PEX11B, SSBP3, SIX3, UBC, P2RX6, NEGR1, RAI1, ADAM18, DENND1A, VANGL2, POLR3GL, CAMK2B, PAX7, TGFB2, B4GALT2, SLC25A31, CERS2, SCRIB, HTT, PDGFRA, BAZ1B, NDE1, RPS6KA2, HDAC8, CNIH1, B4GALNT4, STK32C, CXCL12, SLC25A3, GRM5, NOS2, KCNA5, AP3B1, ZNF41, SIPA1, KCNJ1, ADCYAP1, RAB23, GNAS, DYNC1LI1, INA, PTGDR, HRAS, USH2A, KCNH8
Column: NIHMS1537448-supplement-SI_dataset_2.xlsx-SI_Dataset_S2_MAGMA-neural-gene-Unnamed_162
Caption: of 698 manually curated gene sets with a neural theme (subdivided into eight categories) (**Supplementary Dataset 2**)

Genes (65): KCNJ6, PTGDR2, FOXP1, NCKIPSD, HRH3, SHH, VEGFA, KCND2, EPHA5, HDAC9, OXT, DOCK9, TMEM37, NDN, RPS6KA3, PRKCG, RAB8B, AIFM1, KCNG4, PLXNB2, PDE10A, HERC1, ARX, PAX9, PLXNA2, PORCN, MAPT, POM121C, TGFB3, NOG, OTX2, HSD17B7, PWWP2B, PI4K2A, HDAC2, RELA, DENND1C, SIGIRR, CEND1, HIPK2, KIF7, SFN, GPHN, GRM6, LRRTM4, ANKH, IRS2, GPR6, KIF27, RB1, NPC1, CCDC160, TGFB2, ERMN, IGF2BP1, FGF17, PDGFRB, SKI, VAMP2, CRTAC1, LARP7, SLC25A4, NTSR1, IGSF8, NSUN7
Column: NIHMS1537448-supplement-SI_dataset_2.xlsx-SI_Dataset_S2_MAGMA-neural-gene-Unnamed_163
Caption: of 698 manually curated gene sets with a neural theme (subdivided into eight categories) (**Supplementary Dataset 2**)

Genes (64): INKA1, PECAM1, OXTR, B3GNT2, GSX2, LGI1, HSD17B12, KCNJ11, YWHAH, KAT5, HTR1A, ADGRA1, PLXNA3, TTN, PER2, AHI1, KCNJ6, SLC25A5, HHEX, HIPK1, SLC8A2, SLC1A3, DACH2, POMZP3, HIPK3, EPHA7, CDK5R1, MBD1, UBE4B, RBL1, PCSK6, HHIP, GRM7, DNAJC5, NRN1, NEIL3, PLCB1, HAND2, SYP, PTGER2, THRB, KCNU1, PBX1, ARSG, KCNH1, OPHN1, FURIN, CYCS, NPY1R, LIPA, HK3, SRCIN1, POMGNT1, TECTA, FKBP8, TWSG1, CLDN9, TLR9, LPAR4, MRM2, RPS6KA6, FLRT3, VEGFB, SMARCC1
Column: NIHMS1537448-supplement-SI_dataset_2.xlsx-SI_Dataset_S2_MAGMA-neural-gene-Unnamed_164
Caption: of 698 manually curated gene sets with a neural theme (subdivided into eight categories) (**Supplementary Dataset 2**)

Genes (66): KCNV2, FUBP3, CRLF1, HMX2, EPHA8, SOX10, PDGFRA, TMEM163, OPRL1, FKBP8, GTF2IRD1, STAC2, MERTK, KCNJ9, NPAP1, SLC25A6, CCT7, SHROOM4, DACT1, WDR62, VIM, GRB2, KIF2A, MYB, VAMP8, HYDIN, PEX7, RNASEH2C, POR, SLC39A4, KCNH2, PAX1, CDK5R2, NPY2R, HLF, MBD2, RPS14, DPCD, HTR1B, RRAS, SLC9A1, TRIM21, RBL2, NLGN3, GZF1, OMG, PRPF18, SHROOM3, SGCE, PLXNA4, GOT1, GSTM5, ARC, MDK, SEMA4C, RAI1, RPS6KA5, TP73, TULP3, PTGES2, P2RX5, PLXNA3, PRR7, GRM8, HK1, PCSK6
Column: NIHMS1537448-supplement-SI_dataset_2.xlsx-SI_Dataset_S2_MAGMA-neural-gene-Unnamed_165
Caption: of 698 manually curated gene sets with a neural theme (subdivided into eight categories) (**Supplementary Dataset 2**)

Genes (62): NCALD, ACTL6B, FN3KRP, VPS25, GSK3B, OPRM1, FIGN, TRPC3, RBM15, CHD7, HPCA, WDR19, OR52K2, FUT8, IFT172, REL, CCDC85C, MDM4, CHL1, SLC19A2, VLDLR, NEURL4, HRH1, EPHB1, WWC1, NRXN1, SLC17A7, SMPD1, HIRA, SPTAN1, KALRN, SLC8A1, NETO1, RAB39A, HTR1D, KCNH3, GRP, RNPEP, POTEB, ADGRV1, PAFAH1B1, TRAPPC10, NPY5R, PGGT1B, GNB1, PDK1, BRD1, P2RX7, KRT5, SNX32, SRGN, HERC1, KCNG3, HLTF, MASP1, MAFB, CACNA2D2, PAX6, KCNMA1, HSD17B10, NDE1, PLXNB1
Column: NIHMS1537448-supplement-SI_dataset_2.xlsx-SI_Dataset_S2_MAGMA-neural-gene-Unnamed_166
Caption: of 698 manually curated gene sets with a neural theme (subdivided into eight categories) (**Supplementary Dataset 2**)

Genes (65): SS18, VAC14, KRT6A, CCDC88A, NSUN5, HOMER2, EFEMP2, HUWE1, PHLDA2, CNTNAP1, PLXNB3, LRP8, GRPR, PTDSS2, SLC8A2, PIK3CG, SLC18A2, RELA, GTF2I, RSPO3, EPHB2, NPC2, PI4K2A, DTNBP1, SNN, VCL, PDPK1, VPS28, RPS6KA6, GNAS, SLC7A7, NBEA, PTPRN2, PPP2R3C, ZMPSTE24, TXN2, NTF3, STAB2, HRH2, ANO6, ATP13A4, KL, CTTNBP2, FRMD4A, HNRNPA3, DBNL, DISC1, PAX7, LSM3, KCNH4, UNCX, KCNN2, USP14, GJB6, TSHR, P2RX4, HES1, SOD2, PAX2, HTR1E, SEMA5B, ALX4, PRKN, FEZF2, MECP2
Column: NIHMS1537448-supplement-SI_dataset_2.xlsx-SI_Dataset_S2_MAGMA-neural-gene-Unnamed_167
Caption: of 698 manually curated gene sets with a neural theme (subdivided into eight categories) (**Supplementary Dataset 2**)

Genes (65): OR52I1, PAX3, KRT6B, RYR1, MMP8, HOMER1, TUB, PLXNC1, GZMA, TPCN2, PAX8, NUDT17, ATAD1, AKR1A1, PTPRF, SPTBN2, HRH3, CPLX2, GUSB, NXN, HNRNPU, FOXB1, ENAH, SLC18A3, CISD1, FAM107B, DTNBP1, STK11, KLF2, FIBP, SLC8A3, KCNQ2, AIFM1, DGCR8, TENM4, HSD11B1, STAMBP, RAP2B, RET, NTRK2, PPP4C, PAX9, NIPSNAP2, PAWR, PAK3, GDF7, BEST3, FUT9, GIT1, PITX2, CDK5RAP2, SLC4A7, VEGFA, HTR2A, KLF8, HES5, NEURL1, POMGNT1, MSI1, RAB20, KCNH5, EPHB3, PFAS, MYH7B, VPS36
Column: NIHMS1537448-supplement-SI_dataset_2.xlsx-SI_Dataset_S2_MAGMA-neural-gene-Unnamed_168
Caption: of 698 manually curated gene sets with a neural theme (subdivided into eight categories) (**Supplementary Dataset 2**)

Genes (66): PPARGC1A, DUSP5, ROBO1, SPHK1, GIT1, EPM2A, PAX6, CACNA2D2, TMOD2, PHEX, AKAP5, LAMA2, PRDM8, F2, IFT172, VPS37A, CSRNP1, SHANK3, DPYSL5, CLN8, KLF2, KCNH6, HSPE1-MOB4, EGFL7, PDE1B, CERS1, RDH10, GDF15, SLC17A6, HTT, NTSR1, PLXND1, PSMD13, TBXT, NAV1, HNRNPDL, HSD17B2, CALHM1, OCA2, S1PR2, TULP1, FXR1, ARHGEF9, SART1, PRRT2, LAMC2, FEZF1, OLAH, PAX5, INTU, PBX1, SGIP1, SYNGR3, TEAD1, PLAU, MT3, HRH4, VPS11, VSNL1, LGI1, VHL, HCRT, HTR2B, CC2D1A, SLC1A1, CHD7
Column: NIHMS1537448-supplement-SI_dataset_2.xlsx-SI_Dataset_S2_MAGMA-neural-gene-Unnamed_169
Caption: of 698 manually curated gene sets with a neural theme (subdivided into eight categories) (**Supplementary Dataset 2**)

Genes (66): RAB22A, SYT3, FEZF2, KCNIP3, TYR, HDAC1, DCTN1, PAX6, SPHK2, RTN4, KCNH7, ERBB2, PTPN3, CANX, HCRTR1, CACNA2D2, NAPB, SLC12A7, AGBL2, BCL11A, ITSN1, MAP3K7, PLAUR, GALNT2, IGBP1, FZD4, OTUD7A, NRXN1, RAI1, SLC1A2, FBXL5, VEZF1, VPS37B, UFL1, VAC14, LAMB2, NALCN, PITX1, CTNNA2, FBXL16, SCN1A, TANC1, ADAMTS4, NR4A2, RORA, HTR2C, PDYN, THRA, PDGFRA, HSD11B1, SRGAP2C, PFN2, ACBD7, TMTC3, SF3B2, DISC1, VANGL2, PRKCQ, HOXC8, MYCN, MMP24, FKRP, HSF1, OLIG2, GJC2, LEP
Column: NIHMS1537448-supplement-SI_dataset_2.xlsx-SI_Dataset_S2_MAGMA-neural-gene-Unnamed_170
Caption: of 698 manually curated gene sets with a neural theme (subdivided into eight categories) (**Supplementary Dataset 2**)

Genes (63): SCYL1, CCDC88A, ERBB3, MYH10, ATF7, GDF11, ATP6V1B2, PLA2G6, SLC1A3, PACS1, GJB6, DLG3, PLCG2, PI4K2A, THRB, PITX2, VAX1, LUZP1, SERP1, PDK1, LEPR, P2RX6, FOXB1, CRBN, HTR2C, VPS37C, QPRT, BRSK1, CCL2, MAGED1, KCNH8, CHRFAM7A, HTR3A, VGF, GFRAL, PDGFRA, USH2A, AP2A2, SCN1B, RAC1, SERPINE2, STIM1, KCNK18, ADGRG6, HHEX, PM20D1, GABBR2, TBX6, HSD17B3, PENK, FOXD4L1, PRNP, OTC, HSF2, HCRTR2, SLC4A10, SPEF2, CRYZ, PTPRJ, ACTR1A, PHF7, CACNG8, ADGRG1
Column: NIHMS1537448-supplement-SI_dataset_2.xlsx-SI_Dataset_S2_MAGMA-neural-gene-Unnamed_171
Caption: of 698 manually curated gene sets with a neural theme (subdivided into eight categories) (**Supplementary Dataset 2**)

Genes (63): NAGLU, GIGYF2, GPHN, KLHL1, VPS37D, NPEPPS, PGAM1, KCNJ1, HIC1, PHB2, AGTPBP1, NME7, PSIP1, SLC1A6, CDK5RAP2, RBM8A, PLEC, DPYSL2, PSPN, HRH3, TUBB, CX3CL1, SLC16A2, LIPA, SCUBE1, STIM2, KL, PRRX1, CADPS2, PLAT, ATP2C1, SCN2A, MIB1, GPR37, ELOA, ERBIN, TRIO, YIF1A, ERBB4, ZNRF1, LIMK1, TRPC3, HTR3B, HRH1, NMT2, ENPP2, KCNT2, PDPK1, MAGEC1, OXT, PFN2, RAB11FIP1, IDE, SLC25A19, HSPG2, CLOCK, OR4B1, ALX1, HSP90AA1, NRN1, CLRN1, NPNT, CHN1
Column: NIHMS1537448-supplement-SI_dataset_2.xlsx-SI_Dataset_S2_MAGMA-neural-gene-Unnamed_172
Caption: of 698 manually curated gene sets with a neural theme (subdivided into eight categories) (**Supplementary Dataset 2**)

Genes (64): CNP, PTK2, GTF2IRD1, MGME1, TACR1, VPS4A, DKK1, SLC1A7, TRIM2, PRKAR2A, HTR1A, POU3F3, DPYSL5, HTR3C, PGK1, COLEC12, NCAM1, ATRN, ESR2, AGO2, MAGT1, CAPRIN1, GPRASP1, NDST1, RAX, CATSPER3, QKI, LAMA1, TULP3, PLXNA2, PAGR1, PRDM16, FAM171A1, KCNJ10, SYNPO, ARID5B, ZEB1, STON2, PAEP, PDPK1, NPAS4, P2RX7, HIF1A, GAD1, LIPE, SCN2B, DDN, ALS2, TRIM13, PLCB4, NPAS3, FZR1, IFT88, PTBP2, PFAS, SDHD, GIPC1, IDH1, KCTD12, SERPINI1, MERTK, HRH2, OR52R1, VEGFA
Column: NIHMS1537448-supplement-SI_dataset_2.xlsx-SI_Dataset_S2_MAGMA-neural-gene-Unnamed_173
Caption: of 698 manually curated gene sets with a neural theme (subdivided into eight categories) (**Supplementary Dataset 2**)

Genes (64): HRH3, SEMA3F, PHEX, TRIM37, ARSG, VPS4B, SYT8, ACTG1, NEUROD4, ATP7A, HMX1, FXYD6, ZNF774, NCAM2, PON2, PFDN1, LMX1B, DUOX2, PAK2, GRIN3A, POU3F4, TMEM107, ZBTB18, PITX3, VIM, SLC12A6, RETNLB, SCN3A, ATP2B4, TACR2, UBE3A, SLC22A1, TCOF1, HCN1, NEUROG2, ADAMTS4, TMOD2, PROM1, SLC17A7, ST18, CECR2, NPAS3, UNC93B1, IKZF4, CLDN14, HTR1B, VSNL1, PTPN11, PINK1, MINDY3, HTR3D, ID2, ETV1, RIMS2, KCNJ11, GLG1, PDS5B, SAXO6, OR4X2, FOXD4L3, ELP1, DPP3, MAN2B1, PCCA
Column: NIHMS1537448-supplement-SI_dataset_2.xlsx-SI_Dataset_S2_MAGMA-neural-gene-Unnamed_174
Caption: of 698 manually curated gene sets with a neural theme (subdivided into eight categories) (**Supplementary Dataset 2**)

Genes (62): PPT1, OR4X1, RMDN3, SETD2, NPAS3, FASTKD5, HTR3E, LOX, GRIN3B, PTPRA, TACR3, CRIPTO, HSPB1, MAPT, MARCKSL1, GNG12, HRH4, NPC2, GPR85, SLC22A2, PLAT, CATSPER4, PPM1G, SATB2, ETV4, FOXA2, SCAMP5, PCK1, NR1D1, RSPO2, KCNC1, SYT12, SCN3B, UCHL1, VLDLR, KCNJ12, PTER, IMPA2, PGK1, PFDN5, ARHGAP21, AKT3, CBX2, VTA1, ITSN1, SYNJ2, LHX5, CASK, GAL, DMXL2, SPTBN2, PIGA, MAP2K1, LPAR5, ID4, NEK1, RILP, RFC2, KHDRBS1, HTR1D, AIPL1, SHANK2
Column: NIHMS1537448-supplement-SI_dataset_2.xlsx-SI_Dataset_S2_MAGMA-neural-gene-Unnamed_175
Caption: of 698 manually curated gene sets with a neural theme (subdivided into eight categories) (**Supplementary Dataset 2**)

Genes (61): DISP1, SIM1, SLC9A6, CNIH3, SYT12, NEUROD1, HTR4, HOXA1, CAMK1G, PPP1R1A, EIF4H, SYTL4, EYA1, WHRN, SIL1, RGCC, SERPINE2, ROBO3, PLAUR, MARCKS, SCN4A, CORO1C, MAS1, RAPGEFL1, PTPRC, UGT8, ATP1B2, HTR1E, KIRREL2, NLGN3, HTR1A, AKAP12, ARHGEF9, MTMR2, SLC32A1, CSPG5, FOXD4L4, RPGRIP1L, RAB34, INPP5A, PRKG2, RELN, OR4C3, UCHL5, GPHRA, TBXA2R, PCSK1, DPEP2, SCGN, KCNJ14, UHRF1, BRWD3, TP63, FKRP, SMURF2, SLC12A7, C1QL3, GNAI2, PITX1, IGF1, YIPF6
Column: NIHMS1537448-supplement-SI_dataset_2.xlsx-SI_Dataset_S2_MAGMA-neural-gene-Unnamed_176
Caption: of 698 manually curated gene sets with a neural theme (subdivided into eight categories) (**Supplementary Dataset 2**)

Genes (60): RAD9A, ZNF711, PKDCC, ADGRG6, RHBDD2, DLL3, HOXA2, OR51F2, PIGA, RAC1, MARCKSL1, SCN4B, PDYN, USP9X, PITX2, SLC38A1, LTN1, HTR1F, ARC, SLC30A5, FAM20C, IL6, NFIA, WWOX, PSEN1, HTR5A, PLPPR3, RTN4R, MCPH1, CLPX, IRS2, EBF2, TRIM3, BRD4, VEGFA, TFAP2A, HBB, ZIC2, GOLM1, TNNC1, SLC12A6, NPTX2, HERC1, DNMT3L, CHRD, YWHAB, NRARP, FBN1, RSU1, PPP2R5D, SNX18, SGIP1, SIX1, HTR1B, KCNJ15, MBD1, AFG3L2, MAF, TAMALIN, DSTN
Column: NIHMS1537448-supplement-SI_dataset_2.xlsx-SI_Dataset_S2_MAGMA-neural-gene-Unnamed_177
Caption: of 698 manually curated gene sets with a neural theme (subdivided into eight categories) (**Supplementary Dataset 2**)

Genes (61): HOXA3, PTCH1, PKD1, LRP8, ISM2, YWHAE, MBP, IL6ST, AMER1, SCN7A, ARL6, FGF2, KCNJ16, HAP1, PER1, RAC2, SCYL1, TRIM9, HTR1D, POMC, SLC17A6, KPNB1, MAOA, KMT5B, SRPX2, SYT5, ADGRL3, AP3M2, DNAJC6, SLC6A3, GIGYF2, ZNF366, FOXD4L6, FGF18, PREP, HTR6, VIM, OR51S1, PITX2, HTR2A, RAB11FIP4, HTR3C, CPLX1, NFIB, SLC40A1, GPC5, SLC38A2, AKT3, CYCS, TFRC, UBR3, FKRP, SLA, MBOAT7, CUBN, TNNC2, KAT6B, ARSG, SBNO1, RNF115, PTK2
Column: NIHMS1537448-supplement-SI_dataset_2.xlsx-SI_Dataset_S2_MAGMA-neural-gene-Unnamed_178
Caption: of 698 manually curated gene sets with a neural theme (subdivided into eight categories) (**Supplementary Dataset 2**)

Genes (63): MCPH1, PTH, FBXO2, PKD1, GSC, VLDLR, UBE4B, TRDMT1, FGF7, HESX1, SLX4, YWHAG, HTR7, TGFB1, FKRP, NCOA6, PCYT1A, CTNNB1, GDF1, FBXO45, PPT1, KIRREL3, PDE10A, MC3R, NFIX, TUBA1A, OR51T1, SLC5A7, PEX7, HECTD1, LRP5, CIT, PRKACB, WNT4, CLDN9, TIRAP, SLC6A4, KCNJ2, PAK5, RAF1, TRHR, HTR2B, FA2H, INPP4A, PIK3CB, MAPK8IP2, RAB3C, PRRX1, GPM6A, HTR1E, RAX, RNF168, SHH, TIMM8A, FCHO2, HOXA5, FOXD4L5, KIDINS220, CLSTN1, PTN, KDM7A, MDK, BARX2
Column: NIHMS1537448-supplement-SI_dataset_2.xlsx-SI_Dataset_S2_MAGMA-neural-gene-Unnamed_179
Caption: of 698 manually curated gene sets with a neural theme (subdivided into eight categories) (**Supplementary Dataset 2**)

Genes (62): ULK4, SLC6A1, NOS2, POU3F3, NPY4R, NUMA1, GABRR3, GRAMD1B, EIF4H, SLC5A1, HTT, PTHLH, BMPER, ADGRL1, NIPBL, PRKAR1B, RPH3A, RAB3C, LMNB2, GJD2, SPEF2, RAC2, NR4A3, SYP, PLCB4, VIM, YWHAH, HTR1F, PEX13, GDPD5, AJUBA, SEMA6A, KCNJ3, RASD2, NOSTRIN, PDE4DIP, KCTD8, APC2, GTF3A, SLC8A2, TGFB2, PLP1, NCAN, FGF16, HTRA2, FGF10, TRIM49B, MED31, HTR2C, ITGA6, USP14, ZNF423, TRH, MECP2, HOXB1, RANBP9, FAM120A, MC4R, VDAC1, KLK8, A2M, CEP290
Column: NIHMS1537448-supplement-SI_dataset_2.xlsx-SI_Dataset_S2_MAGMA-neural-gene-Unnamed_180
Caption: of 698 manually curated gene sets with a neural theme (subdivided into eight categories) (**Supplementary Dataset 2**)

Genes (60): BACE1, FEZF2, STAM, SH3PXD2B, NOS3, FOLH1, CHSY1, KIF1B, FGFR1, KIF17, SLC6A11, PIK3CA, SCAP, YWHAQ, FOLR1, LEFTY2, KCNA1, PRPS1, KCNJ4, PLXNA4, RAP1A, GRIA1, HTR3A, VDAC2, TFB1M, SLC18A2, PREX2, PARK7, RYR2, CNIH2, ST8SIA6, ME1, PRKCG, POU3F4, NRP1, RDX, DDIT3, RAB2A, MGAT2, SLC6A2, ATP6V1E1, HOXB2, KIF1A, AIFM1, ICAM1, PTH1R, SHANK2, ZBTB18, SCGB3A2, WNT1, FUZ, IREB2, ZIC5, LRRK2, ZNF521, ISLR2, VPS54, HTR2A, PLP1, CAP2
Column: NIHMS1537448-supplement-SI_dataset_2.xlsx-SI_Dataset_S2_MAGMA-neural-gene-Unnamed_181
Caption: of 698 manually curated gene sets with a neural theme (subdivided into eight categories) (**Supplementary Dataset 2**)

Genes (61): COL18A1, MDH1, UNC13A, SLITRK5, HTR3E, FOXP2, SLC6A12, HTR2B, MMP17, ALKBH1, HACD1, SOSTDC1, ZIC1, SLC6A3, ALS2, ZIC4, SMPD3, HTR3B, NPC1, ARID1B, FZD4, YWHAZ, RGMA, RIMS1, TGFBR1, MYOF, HOXB8, PPT1, CLIC5, PITX3, KCNJ5, TPRG1L, FGFR3, MAPK3, LYNX1, GRIN2A, POR, OR4C13, MGLL, MMP3, REL, VDAC3, PSAP, PTPN9, PDZK1, SLC22A3, DACT1, PLP1, IDO1, PLXNA4, TFG, NPC2, INPPL1, ISL1, SALL1, KCNH1, AGTPBP1, SYT2, RSPO2, KCNQ4, PAK3
Column: NIHMS1537448-supplement-SI_dataset_2.xlsx-SI_Dataset_S2_MAGMA-neural-gene-Unnamed_182
Caption: of 698 manually curated gene sets with a neural theme (subdivided into eight categories) (**Supplementary Dataset 2**)

Genes (58): SULT4A1, DYNC2LI1, MN1, ARHGAP33, SLC6A4, MYO3A, TIPARP, RGMB, HTR2C, CERS1, SMARCA1, P2RY6, PRKG2, POU1F1, SLC6A13, MDH2, CCDC28A, KCNJ3, PML, CACNB2, MAPK9, HOXC13, CARF, TRIM2, IGFBP3, LGI1, OR4C12, RET, USP15, DAB2IP, POMK, FAIM2, VPS13A, SCAF1, PLIN1, UBE2A, PTPN11, ITGA5, NPY1R, ZIC3, KCNH5, PSMC1, MMP9, CHD7, LRRK2, HTR3C, FGFR2, ARL6, SPTBN4, BCAR3, GRK4, PTCH1, TP53BP2, ALDH1A2, SYT2, KCNJ6, SENP5, KLHL17
Column: NIHMS1537448-supplement-SI_dataset_2.xlsx-SI_Dataset_S2_MAGMA-neural-gene-Unnamed_183
Caption: of 698 manually curated gene sets with a neural theme (subdivided into eight categories) (**Supplementary Dataset 2**)

Genes (59): JUN, LRP8, PPP1R14C, DDX3X, NDUFA1, NPY2R, EMSY, PMCH, SUFU, NSUN6, OLFM1, CACNA2D2, LRRTM1, HTR4, TSC1, SLC6A3, HOXD1, PROKR2, SEZ6L2, SGPL1, CNGB3, MNT, HAPLN2, KCNJ8, HTR3D, FRZB, KANSL2, SNCA, PEX11B, SLC6A5, MED1, SYNPR, KCNMB2, MUSK, PSEN1, IQSEC2, POMK, ZDHHC17, GRM3, RAC1, B4GALT2, ANKRD11, ROBO1, DISC1, RHOA, PLCB1, PEX2, PTGER1, OR51L1, AP4B1, AMOT, SIRT1, VAC14, FOXG1, H1-4, AK7, PRNP, LMNB2, IGFBP5
Column: NIHMS1537448-supplement-SI_dataset_2.xlsx-SI_Dataset_S2_MAGMA-neural-gene-Unnamed_184
Caption: of 698 manually curated gene sets with a neural theme (subdivided into eight categories) (**Supplementary Dataset 2**)

Paper: PMC6778520 (part 10 of 22)
